Paper: PMC11181110
Gene lists read by software from the paper's tables and supplementary files (Rummagene). Names were converted to human gene symbols, whatever the organism studied; row order is not kept.

Column: pnas.2312837121.sapp.pdf-5-Target_antigen
Genes (15): CD19 CD226 CD4 CD44 CD69 CD96 ICOS IL10 IL2 IL7R PTPRC PVR SELL THY1 TIGIT
